Paper: PMC9171992
Source: Rummagene, which extracts columns of genes from supplementary tables. Genes are given as human symbols even where the study used another organism, and not in the table's order.

Column: 12885_2022_9727_MOESM7_ESM.docx-6-Name
Caption: ratio, on-target ratio, coverage, Q20% and Q30% of these 20 pairs of samples were 98,960,**1**  Additional file 7
Genes (13): AGER, ADCY8, EDN1, PPARG, VEGFA, WNT7A, CD36, CAV1, TEK, AGTR2, DAB2IP, WNT3A, FGF10
